Paper: PMC12905587 (part 3 of 3)
Source: Rummagene, which extracts columns of genes from supplementary tables. Genes are given as human symbols even where the study used another organism, and not in the table's order.

Column: ijbsv22p1807s2.xlsx-Table_S8e-Table_S8e_List_of_gene_loadings_within_each_gene_expression_programs_that_involved_in_meta-program_5
Genes (326): ABHD17B ADAM12 ADRA1B ANLN ANP32E ANXA2 AP2S1 APOBEC3B APOL1 ARHGAP11A ARHGAP11B ARL4C ARL6IP1 ASF1B ASPM ATP13A3 AURKA AURKB BAIAP2L1 BCL7C BIRC5 BLM BORA BRIP1 BUB1 BUB1B C1QL1 C1QTNF2 C4orf46 C8orf48 CALM2 CALM3 CCDC34 CCDC88A CCNA2 CCNB1 CCNB2 CCNF CD70 CDC20 CDC25B CDC25C CDC45 CDCA2 CDCA3 CDCA5 CDCA8 CDK1 CDKN2D CDKN3 CDT1 CENPA CENPE CENPF CENPH CENPK CENPL CENPM CENPN CENPO CENPU CENPW CEP55 CEP85 CIP2A CIT CKAP2 CKAP2L CKAP5 CKS1B CKS2 CLSPN COMMD4 COQ2 COX5A CTSV DDX39A DEK DEPDC1 DEPDC1B DHFR DIAPH3 DLGAP5 DMPK DNMT1 DOCK10 DSG3 DTL DTYMK DUT E2F1 EBP ECT2 EFCAB11 EMC9 EME1 ESCO2 ESPL1 EXO1 FAABTP FANCD2 FANCI FBLN1 FBLN7 FBXO43 FBXO5 FH FHL2 FLNA FOXM1 GCHFR GEN1 GGH GINS2 GPSM2 GTSE1 H1-1 H1-4 H1-5 H2AC13 H2AC16 H2AC17 H2AZ1 H2AZ2 H2BC9 H3-3A H3C2 H3C3 H3C7 H4C3 H4C4 HELLS HJURP HMGB1 HMGB2 HMGB3 HMGN2 HMMR HNRNPA2B1 HR IGFBP1 IGSF10 INCENP IQGAP3 JPT1 KIF11 KIF14 KIF15 KIF18A KIF18B KIF20A KIF20B KIF23 KIF2C KIF4A KIFC1 KLHL13 KNL1 KNSTRN KPNA2 LGALS1 LMNA LMNB1 LMNB2 LOX LRR1 LSM4 MACROH2A1 MAD2L1 MCM10 MCM3 MCM5 MCM7 MELK MKI67 MND1 MSTN MT2A MTCL2 MTFR2 MXD3 MYBL1 MYBL2 MYH9 MZT2A MZT2B NAP1L1 NAV2 NCAPD2 NCAPG NCAPG2 NCAPH NDC80 NEIL3 NEK2 NEURL1B NMU NPB NR2C2AP NRGN NUCKS1 NUF2 NUSAP1 OIP5 ORC6 PAQR4 PBK PCLAF PCNA PDGFRL PGP PHF19 PHGDH PHLDA2 PIF1 PIMREG PKMYT1 PKN3 PLK1 PLK4 PLP2 POC1A POLA1 POLE POLQ PPARGC1B PPIA PRC1 PRELP PRR11 PSRC1 PTGS1 PTMA PTMS PTTG1 PTTG1IP RACGAP1 RAD21 RAD51 RAD51AP1 RAN RANBP1 RANGAP1 RARRES2 RCCD1 RDM1 RECQL4 REEP4 RFC3 RFC4 RMI2 RNASEH2A RNFT2 RPA3 RPL39L RPP25 RRM1 RRM2 RTKN2 RUMY4 RUVBL2 S100A10 S100A2 SACK1D SAPCD2 SCARA3 SCLT1 SFN SFPQ SGO1 SGO2 SHCBP1 SHISA3 SKA1 SKA2 SKA3 SLC25A5 SMC2 SMC4 SNRPB SOX11 SPAG5 SPC24 SPC25 SPDL1 STAT1 STIL STMN1 SYCE1L SYCE2 SYT13 TACC3 TCF19 TICRR TK1 TMEM106C TMEM81 TMPO TMSB10 TNFRSF12A TOP2A TPX2 TRIP13 TROAP TTC9 TTK TTL TUBA1B TUBA1C TUBB TUBB3 TUBB4B TUBB6 TYMS UBE2C UBE2S UBE2T WDR54 YAP1 YBX1 YBX2 ZDHHC12 ZNF367 ZNF407 ZWILCH ZWINT

Column: ijbsv22p1807s2.xlsx-Table_S8f-Table_S8f_List_of_gene_loadings_within_each_gene_expression_programs_that_involved_in_meta-program_6
Genes (1123): A2M ABRACL ACAP3 ACKR1 ACKR4 ACSL5 ACTB ACTG1 ACTN1 ACTR3 ADIRF ADSS2 AEBP1 AFAP1L1 AGPAT2 AGRN AGT AHNAK2 AIF1 AIG1 AKAP12 AKAP7 AKR1B1 AKT3 ALDH8A1 ALDOA ALG1 ALS2 ANAPC4 ANGPTL4 ANK2 ANKRD33B ANLN ANPEP ANXA1 ANXA2 ANXA3 ANXA4 ANXA5 AOC1 APLF APLP2 APOBEC3G APOC1 APOE APOL1 APOL2 ARF1 ARF4 ARF5 ARHGAP15 ARHGAP18 ARHGAP30 ARHGDIB ARPC1B ARPC2 ARPC5 ASAP3 ASF1B ASPHD2 ASPSCR1 ATG5 ATP10A ATP1A1 ATP5F1E ATP5MC1 ATP5MC2 ATP5MC3 AXL B2M B4GALT2 BACE2 BATF3 BCAP31 BCL2A1 BHLHE40 BICDL2 BID BIRC3 BIRC5 BIRC7 BLVRA BMAL2 BNIP1 BNIP3L BOLA2B BOLA3 BRD1 BSG BST2 BTF3 BTG1 C12orf75 C19orf18 C19orf33 C1QA C1QB C1QBP C1QC C1QL1 C1QTNF1 C1R C1S C1orf216 C2 C3 C3orf52 C3orf70 C4B C5AR2 C5orf46 C5orf63 C6orf141 CA12 CA2 CA9 CALHM6 CALM2 CANX CAP1 CAPG CAPN12 CAPN2 CAPZB CARHSP1 CAV1 CAV2 CAVIN2 CAVIN3 CCDC142 CCDC3 CCDC50 CCDC91 CCL2 CCL20 CCL4L2 CCL5 CCN1 CCN2 CCNA2 CCNB2 CCNG1 CD151 CD24 CD27 CD34 CD37 CD40 CD44 CD47 CD48 CD55 CD59 CD63 CD7 CD70 CD72 CD74 CD81 CD8A CD9 CD99 CDC20 CDC25A CDC42 CDC45 CDCA3 CDCA8 CDCP1 CDK1 CDK2AP2 CDKN1A CDKN3 CDR2L CEBPB CENPF CENPM CENPU CEP15 CEP55 CFH CFL1 CGN CHI3L1 CHI3L2 CHMP2B CHPF CHST10 CHST11 CHST15 CIB1 CITED4 CKAP2L CLDN1 CLDN19 CLDN3 CLDN4 CLDN5 CLDN7 CLEC14A CLEC4E CLHC1 CLIC1 CLSPN CLU CMC1 CMTM3 COA7 COCH COL1A1 COL1A2 COL23A1 COL3A1 COL4A4 COL6A2 COLEC12 COMMD8 COP1 COPS8 COTL1 COX6A1 COX6C COX7A2 COX7C COXFA4 COXFA4L2 COXFA4L3 CP CPA3 CPE CPS1 CR1L CRB2 CRHBP CRIM1 CRIP1 CRIP2 CRPPA CRYAB CRYBB2 CSF2 CSF2RB CSRP1 CST3 CST7 CTHRC1 CTSA CTSB CTSD CTSE CTSG CTSS CTSW CTSZ CUL9 CXCL1 CXCL10 CXCL11 CXCL14 CXCL2 CXCL3 CXCL5 CXCL8 CXCL9 CYB5R3 CYBA CYC1 CYSTM1 DBI DCDC2 DCTN6 DCTPP1 DDX21 DDX41 DEFB1 DENND10 DEPDC1 DHFR DKK3 DLGAP5 DNAJB11 DNAJC18 DNPEP DOHH DPEP1 DPP4 DTL DTYMK DUSP23 DUSP4 DXO DYNLT1 ECRG4 ECSCR EDF1 EEF1A1 EEF1AKMT1 EEF1B2 EEF1D EEF2 EFEMP1 EFNA5 EGFL7 EGLN3 EGR3 EHD1 EIF1B EIF3B EIF3E EIF3H EIF4EBP1 EIF4G1 EIF5A ELAPOR1 ELK3 EMCN EMP2 EMP3 ENG ENO1 EPCAM EPHA2 EREG ERG ESAM ESCO2 ETV7 EVA1A EXOC2 EZR F12 F3 FABP5 FAH FAM107A FAM131C FAM135A FAM162A FAM167B FAM174B FAM229A FAM43A FAM78B FBXL6 FBXO30 FBXO38 FCER1G FCGR2A FCGR3A FGA FGB FGFR4 FGG FHL1 FHL2 FJX1 FKBP10 FLNA FLT1 FMOD FN1 FOSL1 FOXM1 FRK FSTL3 FTH1 FXYD1 FXYD2 FXYD5 FXYD6 G0S2 G6PC3 GAL3ST1 GALE GALNT14 GALNT5 GAPDH GAS7 GBA1 GBP1 GBP3 GBP4 GCDH GGT5 GIMAP7 GJB2 GLIPR1 GLS GMFG GMNN GNA15 GNG11 GNG5 GPD1L GPM6A GPNMB GPR137B GPRC5C GPX3 GPX4 GRK3 GRN GSDMD GSN GSTM3 GSTP1 GTSE1 GUK1 H2AJ H2AZ1 H3C3 H4C5 HABP2 HAL HAUS3 HAVCR2 HBEGF HCFC1R1 HCN3 HDAC11 HDC HES4 HINT1 HJURP HLTF HMGA1 HMMR HNRNPA1 HNRNPAB HOXB7 HPGD HS3ST1 HSP90B1 HSPG2 HYAL2 HYLS1 ICAM1 IDO1 IER3 IFI16 IFI27 IFI27L2 IFI6 IFITM2 IFITM3 IGFBP1 IGFBP2 IGFBP3 IGFBP4 IGFBP5 IGFBP6 IGFBP7 IL18BP IL1R2 IL22RA1 IL32 IL33R IL3RA IL4I1 IL6R IMPDH1 ING2 INHBB INPP1 INPP4B IQGAP3 IRAK1BP1 IRF8 IRX3 ISG15 ISG20 ITGA3 ITGAL ITGB1 ITM2A ITM2B JMJD4 JPH2 JPT1 KCNAB2 KCNJ3 KCTD11 KCTD17 KDELR2 KDM1B KIAA1586 KIF14 KIF2C KIF4A KLC4 KLF10 KLF6 KLHDC3 KMO KNG1 KRT18 KRT19 KRT7 KRT8 KYAT3 L1CAM LACTB2 LAMB3 LAMC2 LAMP2 LAMTOR5 LAP3 LAPTM4A LAPTM5 LCK LCP1 LDHA LDHD LEPROT LEPROTL1 LFNG LGALS1 LGALS3 LGALS3BP LGI4 LHFPL2 LHX9 LILRB2 LIMK1 LIMS1 LIPC LMAN2 LMNA LMNB1 LOX LOXL2 LPCAT3 LPIN1 LPL LRRFIP1 LSP1 LST1 LTF LY6E LYPD3 LYPLA2 MACO1 MACROH2A1 MAEL MAL MAL2 MANF MAP1B MAP3K13 MAP3K7CL MAP4K4 MARCKSL1 MAST2 MASTL MBLAC1 MCHR1 MDK METTL6 MFSD12 MGAT4B MGLL MGP MGST1 MGST3 MIEF1 MKI67 MLEC MLLT11 MMP7 MMRN2 MMS22L MND1 MNDA MOXD1 MPZL1 MRPL11 MRPL12 MRPL14 MRPL18 MRPL3 MRPS6 MS4A6A MS4A7 MSH3 MSTO1 MT1E MT1G MT1H MT1M MT1X MT2A MT3 MTRES1 MUC1 MX1 MXRA7 MXRA8 MYBL2 MYDGF MYEOV MYL12A MYL12B MYL6 MYO1B MYO1F MYO1G MYO6 N4BP3 NAA60 NACA NACAD NAGK NBL1 NCEH1 NDRG1 NDUFA1 NDUFB9 NECTIN2 NECTIN3 NEFL NEK2 NFE2L3 NFKBIA NFKBIE NHERF2 NIBAN1 NICOL1 NLN NME1 NMNAT3 NMU NNMT NOP14 NOS3 NPB NPDC1 NPL NPM3 NPPC NPTX2 NRP2 NSD2 NT5E NUAK2 NUDT21 NUP43 OAF OAS1 OCIAD2 ODF2L OGDH OGFRL1 OLR1 OSCP1 OST4 OXSR1 P4HB PABPC1 PAH PAICS PAK3 PALLD PANK1 PANX1 PAPPA2 PAQR4 PARK7 PARP1 PARP14 PBK PCBP1 PCLAF PCNA PCYOX1L PDCD6IP PDE5A PDGFRB PDIA3 PDIA4 PDIA6 PDLIM4 PDLIM7 PDZK1IP1 PECAM1 PERP PEX19 PFDN2 PFN1 PFN2 PGAM1 PGK1 PGRMC1 PHC2 PHGDH PHLDA1 PHLDA2 PHTF1 PI4KA PIGR PILRA PIMREG PKM PLAAT4 PLAGL1 PLAT PLAUR PLEKHO1 PLIN2 PLK2 PLOD3 PLP2 PLPP1 PLPPR2 PLS1 PLVAP PLXND1 PMAIP1 PMCH PMP22 PMVK PNCK PNPLA1 POLR2G POLR2L PON2 PON3 POR PPA1 PPDPF PPDPFL PPIA PPIB PPIC PPIL1 PPP1R14A PPP1R14B PPP1R1A PPP1R1C PRAF2 PRDX1 PRDX6 PRELID1 PRICKLE2 PRIM2 PRR5L PRSS16 PRSS23 PSAP PSEN2 PSMB10 PSMB2 PSMB6 PSMB8 PSMB9 PSMD1 PSMD2 PSME1 PSME2 PTGDS PTGER3 PTGS1 PTH2R PTMA PTPA PTPRB PTTG1 PTTG1IP PUDP PYCARD QPCT QPRT QSOX1 RAB13 RAB32 RAC1 RACK1 RAMP1 RAMP2 RAMP3 RAN RARRES2 RASAL3 RBIS RBP7 RBX1 RCN1 REG1A RELB RELT RGCC RGS10 RGS19 RGS3 RGS5 RHOA RHOBTB2 RHOC RHOV RIN3 RMI2 RNASE1 RNASEH2A ROBO1 ROBO4 RPL10 RPL10A RPL11 RPL12 RPL13 RPL13A RPL15 RPL18 RPL18A RPL19 RPL22L1 RPL26 RPL28 RPL29 RPL3 RPL30 RPL32 RPL35 RPL36 RPL37A RPL39 RPL4 RPL5 RPL6 RPL7 RPL7A RPL8 RPLP0 RPLP1 RPLP2 RPN1 RPS12 RPS15 RPS15A RPS16 RPS17 RPS18 RPS19 RPS2 RPS20 RPS24 RPS26 RPS27A RPS3 RPS3A RPS4X RPS5 RPS6 RPS7 RPS8 RPS9 RPSA RPTOR RRAD RRAS RRM2 RSPH9 RTP4 S100A1 S100A10 S100A11 S100A13 S100A16 S100A2 S100A3 S100A4 S100A6 S100A9 S1PR4 SAA1 SACK1D SARAF SARDH SBSPON SCD5 SCGN SDC1 SEC11C SEC61A2 SEC61G SECTM1 SELENOM SELPLG SEMA3C SERF2 SERINC2 SERPINA1 SERPINB9 SERPINE1 SERPINE2 SERPINF2 SERPING1 SEZ6L2 SF3B5 SFN SH3BGRL3 SH3BP5 SH3KBP1 SHC1 SHROOM3 SIT1 SLAMF8 SLC14A1 SLC16A3 SLC22A15 SLC22A17 SLC25A5 SLC25A6 SLC27A3 SLC2A1 SLC2A6 SLC39A1 SLC60A1 SLC6A8 SLC7A8 SLC9A9 SLCO2A1 SLCO4A1 SLPI SLX9 SMIM12 SMIM3 SMOX SMPDL3A SNCG SNRNP25 SNRPD3 SNRPG SNX18 SNX3 SOAT1 SOD2 SORBS2 SOX18 SPARC SPARCL1 SPATS2L SPC25 SPCS3 SPI1 SPIB SPINK1 SPINT1 SPINT2 SPNS2 SPP1 SQSTM1 SRGN SRI SRM SRSF12 SSR3 SSR4 SSRP1 ST14 STAT1 STMN1 STX11 SUB1 SULT1A1 SV2A SYCE1L SYNGR1 SYNGR2 SYNJ2 SYTL2 TAB1 TACC3 TACSTD2 TAF13 TAGAP TAGLN TAGLN2 TAMALIN TAP1 TAPBP TCP1 TDP1 TDRD6 TESC TFF3 TFPI TFPI2 TFRC TGFA TGFB2 TGFBI TGFBR2 TGM2 THBD THOP1 THY1 TIE1 TIMP1 TIMP2 TIMP3 TK1 TM4SF1 TM4SF18 TMBIM6 TMEM132A TMEM176A TMEM176B TMEM191B TMEM40 TMEM45A TMEM59 TMEM74B TMEM79 TMSB10 TMSB4X TNC TNFAIP3 TNFAIP6 TNFRSF12A TNFRSF9 TNFSF10 TNFSF12 TNFSF18 TNIP2 TOP2A TP53BP2 TP53I3 TPD52L1 TPI1 TPM1 TPM2 TPM3 TPSAB1 TPSB2 TPST2 TPX2 TRAM1 TRANK1 TRIB3 TRIM11 TRIM29 TRIM47 TRIM7 TRNP1 TSPAN1 TSPAN12 TSPAN15 TSPO TSPYL4 TTC4 TTC9 TTLL4 TTPAL TTYH3 TUBA1B TUBA1C TUBA3D TUBB TUBB6 TWNK TXN TXNDC17 TXNIP TYMP TYMS TYROBP UBC UBD UBE2C UBE2F UBE2L6 UBE2S UBE2T UBL4A UBR4 UBXN10 UBXN4 UCHL1 UCK2 UCP2 UGT2B7 UGT3A1 UHRF1 UNC50 UPP1 UQCRB UQCRQ USP1 UTP15 VAMP5 VAMP8 VCAM1 VCAN VDAC1 VDR VEGFB VIM VKORC1 VPS28 VWF WARS1 WDR1 WDR77 WDR82 WFDC2 XCL1 XCL2 YBEY YBX1 YWHAH YWHAQ ZBTB49 ZC3H8 ZCCHC17 ZFAND2A ZFP36L1 ZNF347 ZNF362 ZNF490 ZNF497 ZNF557 ZSCAN32 ZYX

Column: ijbsv22p1807s2.xlsx-Table_S9-Table_S9_List_of_signature_genes_for_ecosystem_subtypes
Genes (224): ADGRE5 ADRB2 ALCAM ALOX5 ALOX5AP ANXA1 ANXA4 APP AREG ASPM ATP5MC3 BAG6 BIRC5 C3 CALHM6 CAMK4 CAPG CCL15 CCL20 CCL4 CCL4L2 CCNB1 CCNB2 CCR1 CCR6 CCR7 CD160 CD2 CD226 CD27 CD40 CD40LG CD44 CD46 CD47 CD52 CD55 CD58 CD6 CD70 CD74 CD8A CD8B CD99 CDC20 CDCA3 CDH1 CDK1 CDKN3 CELSR2 CENPA CENPF CEP55 CKLF CLEC2B CLEC2D COL6A3 COPA COX4I1 COX5B COX7C CX3CL1 CX3CR1 CXCL1 CXCL14 CXCL16 CXCL2 CXCL3 CXCL8 CXCR1 CXCR2 CXCR3 CXCR6 CYB5A CYTIP DAG1 DEPDC1 DNPH1 DPP4 ECH1 EGFR EREG F11R FAM3C FAS FASLG FCER1G FCGR3A FCMR FGFBP2 FGR FN1 FPR1 FYB1 GAPDH GAS6 GNLY GPX4 GRN GSTA1 GSTA2 GTSE1 HAVCR2 HBEGF HGF HINT1 HLA-C HLA-DPA1 HLA-G HMMR ICAM1 ICAM3 IFNG IGFBP7 IL7R INPP4B ITGAL JAG1 JUN KHK KIF20A KLRF1 KLRG1 LAMC1 LAMP1 LDHA LDHB LEF1 LGALS9 LILRB2 LRP1 LRP6 LST1 LTB LTBR LYST MAL MDK MERTK MGST1 MIF MKI67 MPC2 NAT8 NCR3 NDUFB2 NECTIN2 NECTIN3 NEK2 NFKBIZ NOTCH2 NUF2 NUSAP1 OCIAD2 PBK PDCD1 PDZK1IP1 PEBP1 PGRMC2 PILRA PLAC8 PLK1 PLXNB1 PLXNB2 PLXND1 PRELID1 PTGER4 PTTG1 RACK1 RHOB RIPK1 RIPOR2 RSRP1 S100A11 S100A4 SELL SEMA4A SEMA4D SERINC5 SH2D1B SIRPA SLAMF1 SLC25A5 SLC7A1 SORL1 SORT1 SPN SPON2 SPP1 STMN1 TCF7 TFRC TGFB1 TGFBR3 THY1 TIGIT TMEM176A TNF TNFAIP3 TNFRSF10B TNFRSF11B TNFRSF14 TNFRSF1A TNFRSF1B TNFRSF25 TNFRSF9 TNFSF10 TNFSF12 TNFSF13B TNFSF14 TNFSF9 TOP2A TPI1 TPX2 TROAP TUBA1B TXN UBE2C UBE2S UBE2T UQCRQ VCAM1 VEGFB VSIR

Column: ijbsv22p1807s2.xlsx-Table_S9-Unnamed_1
Genes (231): A2M ACKR1 ADGRL4 ADIRF AGT AGTR1 APLN APLNR APP AREG ARF1 ATF3 AXL BMP2 BMP4 BTG2 CADM1 CADM3 CCDC102B CCL2 CCL28 CCL3 CCL4 CCL4L2 CCR10 CD24 CD44 CD46 CD47 CD70 CD74 CD81 CDH1 CKLF CLEC14A CLU CMKLR1 COL12A1 COL14A1 COL15A1 COL18A1 COL1A1 COL1A2 COL21A1 COL27A1 COL3A1 COL4A1 COL4A2 COL4A4 COL5A1 COL5A2 COL5A3 COL6A1 COL6A2 COL6A3 COL8A1 COPA CPE CRYAB CSF1 CSPG4 CXADR CXCL12 CXCL2 CXCL8 CXCR4 CYP1B1 DDX17 DLL1 DLL4 DNAJA1 DNAJB1 DPP4 DUSP1 DUSP23 EDN2 EDNRA EFNA1 EFNA5 EGFR EGR1 EIF1 ENG EPB41L1 EPHA2 EPHA3 EPHA4 ESAM ESM1 FAM3C FGF2 FGFR1 FGFR4 FGFRL1 FLT1 FLT4 FN1 FOS FOSB GAS6 GLG1 GPRC5B GRN HAVCR2 HBEGF HGF HLA-C HLA-DPA1 HSP90AA1 HSP90AB1 HSPA1A HSPA1B HSPB1 HSPG2 ICAM1 IDE IER2 IL13RA2 IL15 IL15RA IL6 JAG1 JAG2 JUN JUNB JUND KDR KL KLF2 KLF4 LAMC1 LAMP1 LGALS9 LGR4 LRP1 LRP6 MACF1 MDK MET MIF N4BP2L2 NAMPT NCAM1 NECTIN1 NECTIN2 NECTIN3 NHERF2 NOTCH1 NOTCH2 NOTCH3 NOTCH4 NR2F2 NRP1 NRP2 PDGFB PDGFC PDGFRB PECAM1 PGF PGRMC2 PLD2 PLVAP PLXNB2 PMEPA1 PNISR PODXL PPP1R15A PROS1 PTGDS PTGER4 PTH1R PTHLH PTN PTPRK PVR RARRES2 RGS16 RHOB RIPK1 RPL10 RPL41 RPL9 RPS14 RPS27 RSPO3 SCGB3A1 SELE SELP SEMA3A SEMA4C SEMA4D SERTAD1 SIRPA SLC1A5 SLC7A1 SOCS3 SORL1 SORT1 SPARCL1 SPP1 SPTBN1 STEAP4 SYNE2 TBX2 TGFA TGFB1 TGFB2 TGFB3 TGFBR3 THBS1 TIMP3 TNFRSF10A TNFRSF10B TNFRSF10D TNFRSF11B TNFRSF12A TNFRSF14 TNFRSF1A TNFSF10 TNFSF12 TNFSF9 TXNIP UBC VCAM1 VEGFA VEGFB VSIR VWF WSB1 ZBTB20 ZFP36

Column: ijbsv22p1807s2.xlsx-Table_S9-Unnamed_2
Genes (210): ACKR3 ACP5 ADGRE5 ADRB2 ALOX5 ALOX5AP ANXA1 ANXA2 APOC1 APOE APP AREG ARF1 AXL BCL2A1 C3 C3AR1 CADM1 CAV1 CCL2 CCL3 CCL3L1 CCL3L3 CCL4 CCL4L2 CCR2 CD151 CD40 CD44 CD46 CD47 CD55 CD63 CD74 CD99 CELSR2 CFP CLIC1 CMKLR1 COL6A3 COPA COTL1 CSF1 CSF1R CSF3R CST3 CSTA CTSD CX3CL1 CX3CR1 CXADR CXCL12 CXCL2 CXCL8 CXCL9 CYBA DAB2 DAG1 DPP4 DSC2 DSG2 EFNA5 EFNB1 EGFR EMP3 EPHA7 EPHB2 ERBB3 EREG F11R F13A1 FABP5 FAM3C FAS FCN1 FFAR2 FGF2 FGFR4 FN1 FOLR2 FPR1 FPR2 FPR3 FZD1 FZD6 GAPDH GAS6 GPNMB GPR183 GRN HBEGF HEBP1 HERPUD1 HGF HLA-C HLA-DPA1 HLA-F HLA-G ICAM1 ICAM3 IFITM2 IFITM3 IGF1 IGF1R IGFBP3 IGFBP7 ITGAL JAG1 LAMC1 LAMP1 LGALS1 LGALS3 LGALS9 LGMN LGR4 LILRA5 LILRB1 LILRB2 LIPA LRP1 LSR LTB LTBR LYZ MDK MERTK MET MIF MMP7 MRC1 MT2A NECTIN2 NECTIN3 NETO2 NOTCH1 NOTCH2 NRG1 NRP1 NRP2 OLR1 OSM P2RY6 PDGFB PDGFC PDGFRA PFN1 PGF PGRMC2 PILRA PLAUR PLD2 PLTP PLXNB2 PPP1R14B PROS1 PTGER4 PTN PTPRK RARRES2 RIPK1 RNASE1 S100A10 S100A11 S100A12 S100A16 S100A6 S100A8 S100A9 SAA1 SCGB3A1 SELENOP SEMA3C SEMA4D SH3BGRL3 SIRPA SLC1A5 SLC40A1 SLC7A1 SORL1 SORT1 SPN SPP1 STAB1 STXBP2 TAGLN2 TFRC TGFB1 THBS1 TIMP1 TMSB10 TNF TNFRSF10B TNFRSF11B TNFRSF12A TNFRSF14 TNFRSF1A TNFRSF1B TNFSF10 TNFSF12 TNFSF13 TNFSF13B TNFSF9 TUBA1B VCAM1 VCAN VEGFA VEGFB VIM WNT5A ZNF331

Column: ijbsv22p1807s2.xlsx-Table_S9-Unnamed_3
Genes (157): ADRB2 APP AREG ARHGDIB BAG6 BATF C3 C3AR1 CADM1 CCL2 CCL3 CCL4L2 CCR2 CCR5 CCR8 CD160 CD2 CD226 CD27 CD37 CD3D CD3E CD3G CD44 CD46 CD47 CD48 CD52 CD58 CD70 CD74 CD8B CDH1 CLEC2B CLEC2D CLIC3 COPA CORO1A CORO1B CRTAM CSF1 CST7 CTLA4 CTSC CXADR CXCL13 CXCL16 CXCL2 CXCR2 CXCR6 DNAJA1 DNAJB1 DUSP2 DUSP4 EGFR FAM3C FAS FASLG FCGR3A FGFBP2 FGFR1 FN1 FOXP3 FXYD2 FYB1 GNLY GPSM3 GRN GZMA GZMB GZMH GZMK GZMM HCST HLA-C HLA-DPA1 HLA-DQA1 HLA-DQA2 HLA-DQB1 HLA-DRA HLA-DRB1 HLA-DRB5 HLA-G HSPA6 HSPB1 ICAM1 IFNG IL32 ITGAL JAG1 KIR2DL3 KLF2 KLRB1 KLRD1 KLRF1 KLRG1 LAG3 LAMP1 LAPTM5 LCK LCP1 LILRB1 LIMD2 LTA LTB LTBR MDK MIF NCAM1 NCR3 NECTIN2 NKG7 PDCD1 PGRMC2 PLXNB2 PRF1 PTGDS PTGER4 PTPRC RGS1 RGS2 S100A4 S1PR5 SEMA4D SIRPA SIRPG SLAMF1 SORL1 SPN SPON2 SPP1 SRGN TBC1D4 TGFB1 TGFBR3 TIGIT TMSB4X TNF TNFRSF10A TNFRSF10B TNFRSF14 TNFRSF18 TNFRSF1A TNFRSF1B TNFRSF25 TNFRSF4 TNFRSF9 TNFSF10 TNFSF12 TNFSF14 TNFSF9 TYROBP VCAM1 VEGFB VSIR ZEB2 ZNF331

Column: ijbsv22p1807s2.xlsx-Table_S10-Table_S10_Detail_information_of_15_genes_involved_in_the_optimal_prognostic_model
Genes (15): CAPN12 CRHBP DNASE1L3 DPEP1 FCGR2B FKBP10 HPGD IQGAP3 LGI4 PANK1 PAQR4 PLEKHO1 SCD5 SHROOM3 UGT3A1
